Gene lists read by software from the paper's tables and supplementary files (Rummagene). Names were converted to human gene symbols, whatever the organism studied; row order is not kept.

Genes (661): TMEM236, SLC31A2, ARHGAP27, TBC1D10C, CISH, NUP210, ZFP36L2, STARD13, APBB1IP, PIP4K2A, BHLHE40, CCR2, GAB3, ACTMAP, SH3TC1, PLCG2, TMPRSS13, SCN3A, ZNF467, MCMBP, NOTCH1, SEPTIN9, TNFRSF13C, RHOB, ADAM8, CTSW, C16orf95, OGFRL1, ARHGEF39, AGR2, RASGRP4, PSMB10, MILR1, PIK3R5, RASSF5, NIBAN2, DNHD1, ZNF366, RAP1GAP2, TLR1, TRAF3IP3, HACD1, RNF130, ZFP36L1, RIN2, NKG7, PDE6G, CCDC170, CD52, TIMP1, GSN, ENG, CSF2RA, TNFRSF1B, TENT5A, CLDND1, TOR4A, PTPRO, NINJ1, ST3GAL6, AOAH, KAT2B, S100B, SIRPA, TIFAB, RHOG, MPZL2, S100A4, CD68, TSPAN15, CCDC88B, MEF2D, P2RX1, TTC39C, PLAC8, CSTA, SAPCD1, IGFLR1, PAK1, IZUMO4, WDR76, TNFSF10, EVI2B, RNASE6, PLCB2, JDP2, C1orf74, IL21R, CYTIP, IMPA2, SLC15A3, JCHAIN, STAMBPL1, KLF9, ARHGEF40, PCSK4, LPAR4, OSBPL11, TSPAN33, ADRB2, LGALS9, CD36, GLIPR1, SUSD3, CPED1, PRMT2IP, RASA3, PTGER4, GABRE, SERPING1, LPAR3, PCM1, ADM2, SFMBT2, FILIP1L, STK38L, SLC45A4, NCF2, CEBPB, SEMA4A, RAPH1, MEF2C, IRF5, PSAP, CFD, MYO1F, TBXA2R, CD72, HRH2, CIITA, SNX18, ST6GALNAC3, CLEC7A, DAPP1, ABHD12, S100A11, PLB1, PEX2, TOR1B, FCGR2A, JAZF1, FGD3, NCOR2, LSP1, TICAM2, LRRC8C, SLX4IP, FCER1G, RCCD1, SIGLEC10, CXorf38, GPSM3, CTSZ, CYSLTR1, FAS, BANK1, ATP2B1, SLC25A45, KLRF1, NFIL3, RASSF4, CORO1A, HCST, P2RY13, HDAC5, LMNA, RAB37, SAMHD1, HEXIM2, ID2, C12orf75, SIGLEC14, GGT5, BRCA1, PWWP2B, C5orf34, NLRC4, TMEM144, JAK2, SNX10, GLIPR2, ENPP2, ADCY7, IL1R1, TMEM243, DOCK8, ZFP69, ENO3, SH2D3C, PIK3AP1, M1AP, NOXA1, DPEP2, CDC7, CFLAR, SNAI3, IL10RA, TATDN3, HVCN1, PILRA, HACD4, PRAM1, BTG2, PTP4A3, TRIM36, MYOM1, PLXDC2, IRF2BP2, HPGDS, CCDC88A, BCL9L, BCKDHA, POLD4, STK17B, LST1, DHRS9, PPP1R18, CD7, ACP3, S100Z, NRM, RELT, MAP3K1, EEIG2, KCNC3, DENND11, NXT2, NUDT1, MAT2A, CHAC1, CARD11, RHOBTB2, PRSS36, SYNE3, C11orf21, FBLN2, ARPC1B, TASL, SPECC1, TM6SF1, P2RY14, STAB1, FAAP24, DCK, CTTNBP2, CFAP119, POPDC1, PARVG, EHD3, PTAFR, LGALS1, NRP1, IRF4, PROCA1, RAB32, EMP1, CLEC4A, STK10, SH3BP1, AARS1, MS4A6A, GHRL, PLEKHA2, SEMA7A, ZNF318, TYROBP, SLC7A11, LIMD2, CCR6, SETX, HAAO, SSH1, SHMT2, ZNF396, RGS19, SIGLEC1, FAM228B, ADAM28, DTNA, SLFN13, MYO1G, RBM47, CD180, CFP, CYBB, ICAM4, TRPS1, KCTD12, ATP10A, CCDC136, ZNF652, MMP9, RTL3, IL17RA, RENBP, ANKRD44, MTHFD2, RAB31, INF2, FGD2, ITGB2, IPCEF1, ECI1, LENG9, C16orf54, CLNK, SERPINF1, MOB3B, ALOX5AP, LAPTM5, CD276, GLRX, BTLA, PHGDH, EHBP1L1, ACY3, TMT1A, GAS6, FYB1, DUSP22, CD1C, GNG2, PKIB, PPP1R14C, UNC93B1, RNF125, MAN1C1, PTPRJ, SOWAHD, MEF2A, ALOX5, TTC7A, ARID5A, C16orf86, PLEKHO1, ARHGAP4, AHRR, MEIOB, NAAA, RECQL4, LGMN, OTULINL, EPSTI1, ALDH1L2, ABHD14B, CPEB2, IL6R, LY86, PLA2G15, JAML, CERK, PRDM1, ASS1, NOTCH2NLB, PTEN, GUCY1A1, TFEB, NDRG2, RCSD1, BMF, P2RY6, KCNE5, EPHB3, FLOT2, PRAG1, MID1IP1, IRF8, OTUD1, NOD2, DTX4, DENND1C, GNB5, ZNF641, RGS2, ARHGAP9, CSF1R, CD69, ARHGEF17, CD300C, PSTPIP1, APOBEC3C, MTUS1, KCNA5, RHBDF2, IGSF6, CD300A, IL7R, ADAP1, CEP19, TNFRSF4, OXER1, PLXNB2, SLA, MAP3K5, SUCNR1, TCIRG1, RTN1, HCK, LDLRAD4, DEF6, HLX, CCDC50, TRIM71, MICAL1, ATG16L2, SLC43A2, PLD4, C9orf72, CLDND2, RASSF1, ZBTB18, STN1, SEMA4D, MAP3K8, TRIM22, PJVK, TLR10, TMIGD3, PIK3CD, PTPN6, APOL4, SLC27A1, OBSL1, SELPLG, LRRC25, CLCN5, SNX30, ENHO, ADAMTS14, PTGS1, PTGIR, ARHGAP18, PYCARD, GADD45B, GPR35, C11orf24, FBXO6, CLIP2, PTPRE, MPZL3, FGL1, PCK2, TNFSF13B, CD86, EVI2A, NFATC2, TK2, SETBP1, PLP2, HYLS1, HIVEP3, AGT, ARHGAP30, MAN2B1, ZNF296, BIN2, RGS10, RIN3, HSH2D, CALHM6, DHTKD1, NIF3L1, ITGB7, OPRL1, LPAR6, SSH3, CLEC10A, IRF1, GMIP, C1orf162, CST3, ITGAL, FUT7, CHAF1B, DDIT4, NLRP1, KIAA0930, SPI1, SPSB2, JAM2, GPR20, TMSB4X, PTPN12, CRIP1, ORAI3, SLC67A1, KCNE3, RAB3D, MMRN2, TNFSF13, AFF3, CDT1, SLC38A1, OPLAH, CD101, B3GNT7, B3GNT5, AXL, OLR1, AMOT, RFC2, LAT2, NIBAN1, SCN4B, CD84, MAGEF1, PTPN18, SKIDA1, NLRP3, ANXA5, RAP2A, ATP1B1, ZCCHC24, CLECL1, LTB, WDFY4, CCPG1, NEK6, SGMS1, IL13RA1, RAPGEF1, PGPEP1, CD48, C1RL, SPNS3, DENND6B, PCOLCE, RAB24, PRKCD, RASSF7, DOK2, SNX20, CEBPG, FES, NOTCH2NLC, TNS3, ADPRH, TRPM2, VEGFA, ADAMTSL4, NAA20, OSCAR, PAG1, PTPRC, ABHD8, RASAL3, STAP1, ITM2C, SLC7A7, TRAPPC6A, NRROS, GPR34, TLR4, DPP4, FGL2, ACAP1, LRP5, CD74, NME8, ARHGAP45, CACNB4, CLEC2D, RFFL, CCR5, SMIM1, RASSF2, GPR183, CALHM2, MRC1, ASGR2, EEPD1, RAB11FIP1, TTYH2, SIAE, TBC1D9, RMND5B, CRIP3, DCLRE1C, GALC, ABI3, LHFPL2, AKNA, LATS2, TIGAR, PPP1R16B, FLVCR2, TNNI2, MEF2B, CCR1, TAGAP, MPEG1, ADGRG5, TOX, IFNGR1, SIPA1, RWDD2A, CX3CR1, SNX8, SLC27A3, HAVCR2, SLC16A3, BLNK, PREX1, GPR132, LACTB, NHLRC3, DPYSL2, SHD, TIPE2, ZBTB7B, INHBA, ZNF710, SCIMP, ADORA3, CYTH4, GPR141, APOBR, VASH1, DENND3, ARHGAP25, PHF11, MOB3A, POU2F2, SEPTIN1, PGGHG, COBLL1, NFKBID, RNASET2, TFEC, ADGRE5, NFKBIL1, SCRN1, SRGN, IL1RN, GNGT2, HDAC9, THEMIS2, VSIR, TLR6, LAIR1, PPM1M, IER5, PSAT1, DSE, SMAD3, IRF2BPL, IL18, CYBRD1, DCLRE1B, DNAJC4, BCOR, LETMD1, GPR65, GIPR, APCDD1, CD302, IL16, LCP1, IL10RB, TMEM156, SCPEP1
Column: mmc3.xlsx-Cluster_1_5_dox-Unnamed_1

Genes (563): SYNE2, USP18, TRAIP, PRC1, BNIPL, RHNO1, YPEL1, SHISA8, TOP2A, HAT1, CCDC167, RAD54B, TMEM237, H2AC8, CDC25B, PBX3, PMAIP1, APAF1, DNAJB1, TNNI3, ITGA2B, PLK4, LMNB1, SASS6, BRIP1, DTYMK, ATF7IP, SGO1, TYMS, CEP70, METTL27, STOX1, KIF22, CIT, CCNF, NEURL1B, UCP2, IFIH1, DBF4B, CD9, ATP8B3, HNMT, ASPM, ARHGAP19, H4C11, GINS1, SUN2, TIGD6, KIF2C, MCUB, SIGLEC12, ANLN, HAPLN3, IFI44, CKS1B, USP2, DZIP3, PLPP7, ESCO2, SLC8A1, NDE1, AUNIP, TMPO, DSN1, SELENOK, ZNF331, MELK, PARP14, PSMB9, H1-4, AIFM3, CCDC77, TK1, LMNB2, SMIM3, FIRRM, H2AC15, SP110, FKBP1B, CEP78, MIF4GD, KIF18B, ARHGAP33, TEAD3, PIEZO2, RARG, MGME1, MX2, NEMP1, PARP9, CENPL, SPAG5, BRD8, C5, MKI67, TLR7, CENPK, TMSB15A, RAD51AP1, TTK, ATAD2, DPYSL3, AURKA, PC, WRAP53, CKAP2, SUV39H1, SMC4, PKN3, ORC6, TUBB, HAUS8, ITGB3, FBXO5, ECT2, CLDN10, BLM, ITGB3BP, CMPK2, YWHAH, DHX58, SLC41A2, NCAPD2, LRRK1, CDCA5, ACBD4, SHCBP1, PPM1K, NEIL3, TCF19, G2E3, WDR62, RNF208, CDK5RAP2, POLQ, MOV10, PFKFB2, SYT5, MND1, IFI30, TBC1D31, H3C8, CTH, ANP32E, ASPHD2, UBALD2, PLK1, OAS1, INCENP, LAP3, FBXO43, GPSM2, RIBC2, NRGN, PRG2, HYKK, CD37, ZNF775, ZC3H6, GATA1, ANGPTL6, GTSE1, ACYP1, DYNC2I2, OXCT1, GGH, H4C3, CDC25C, NUSAP1, KIF23, CENPE, FANCG, CDKN3, TUBB4B, COL24A1, GUCY1B1, FANCD2, FIGNL1, CEP68, DEPDC1, SMC1A, RDM1, CABLES2, SLC7A3, TOB1, CENPF, PABIR2, FOXM1, MDC1, CIP2A, TRPV3, KNSTRN, KMT5A, SAMD9, H1-10, PABIR3, E2F1, DACT3, CENPO, SMIM14, KNTC1, DIAPH3, DLGAP5, EZH2, KIF18A, ARL15, PODNL1, CDC27, RTKN2, EME1, JPT1, PLA2G6, TMEM14C, NMRK1, E2F8, NUF2, CCNB2, CENPN, CDCA3, CEP72, CENPS, ZNF519, RSAD2, MYO1E, LGALS3BP, TICRR, FANCB, FRRS1, STAC3, C2orf69, STAT1, APOL6, IFI16, CDR2, LIG1, HAUS5, MX1, CHAF1A, AURKB, CDCA4, NCAPD3, E2F7, TMEM71, IFIT5, RAB44, ZMYM1, CENPQ, RRM1, PSRC1, PARP12, DBF4, HERC6, IQGAP1, TELO2, IER5L, ZGRF1, MT2A, IFIT3, FANCI, KPNA2, RAD21, MASTL, TRIM14, RHEX, MED30, ERCC6L, ZNF695, BATF3, PHF19, MYBL2, CNTROB, NET1, HELZ2, CCDC150, CEP152, CITED2, H2AJ, HESX1, SAPCD2, MYCBPAP, TROAP, CEBPD, LIN9, CDH5, TEDC1, NUDT19, CCNA2, HADH, TRIM26, ABCA7, UHRF1, CTNNAL1, H1-5, KIF11, PARP10, PDK4, GCA, STMN1, PMM1, KIF4A, CENPA, DDX60, VRK1, IQGAP3, FBLN1, ARHGAP6, B3GALT4, PGP, RXFP1, ZNF704, TIMELESS, OIP5, CDKN2C, NCAPG, MZT1, TPX2, WDHD1, STRA6, CDKN2D, P2RX7, RAB39A, UBE2L6, PARP2, RIGI, TUBA1C, ESPL1, BUB1B, CCDC69, BUB3, PRX, LMO4, DCAF15, MSH5, SCLT1, RNF26, CCNB1, CTSS, CSRP1, IRS1, YPEL3, RHEBL1, XRCC4, BIRC5, CENPH, NFATC4, REEP4, HLTF, UBE2C, CDCA8, NEK2, MYRF, CMC2, KIF20A, C18orf54, IFIT1, CDCA2, ZNF850, TMEM107, EMC9, H2AC11, PARPBP, SLC37A2, SMTN, BUB1, GABPB2, HERC5, BRCA2, CIMAP1B, ASF1B, PSMC3IP, NCAPH2, TIFA, FANCA, PBK, ADAMTS12, SLC18B1, DRAM2, FZR1, ZNF530, NAGK, ROGDI, HIRIP3, CCDC18, SKA1, AFG2A, CKAP2L, GINS2, ZNRF2, HMGB3, RNF213, ZNF724, MTFR2, PRR11, MAD2L1, CEP128, CENPI, KNL1, SGO2, HMMR, FAM111B, TMEM106C, PAN2, H2BC9, RAMP1, SORBS3, KIF24, ACTL6A, MYOF, SPC24, MTBP, XRCC2, CDKN1B, C21orf58, PCNT, ZNF217, TTF2, TACC1, H3C10, SESN3, PSMB8, ARHGAP11A, CKS2, POC1A, IFIT2, MYCL, PLBD1, C19orf38, BORA, MALT1, CRAT, DTX3L, CTSV, SCML1, WEE1, VASN, UBE2T, NSD2, ARL6IP1, ATAD5, OASL, CPAP, PRKCA, SLFN12L, CHTF18, GAS7, GPR162, LPAR5, CDK18, RMI2, CENPU, SKA3, CDC20, CKAP5, SPDL1, STON2, TAP1, CEP55, MYEF2, P4HTM, MXD3, FBXO48, PIMREG, GJA4, HSD17B11, HS3ST1, NCAPG2, CCL5, OAS2, PPARG, NFAM1, DDX60L, ARHGAP11B, PIF1, KIF20B, IFI27, KIF14, H1-3, CEP135, TAF5, TDRD7, GLCCI1, SLC6A9, HROB, ARHGAP15, CHEK2, ZWINT, HJURP, ARL4D, MYBL1, SAMD9L, APOBEC3B, A2M, KIFC1, CTSH, ISG20, GINS3, H2AZ1, GRAP2, LYZ, H2BC15, SACK1D, ODF2, SPC25, PTTG1, STIL, XAF1, HASPIN, CLSPN, MPHOSPH9, BCL6, RRM2, IRF7, H2AX, PLSCR1, HMGB2, ISG15, NDC80, IFI35, SMC2, DEPDC1B, TRIM59, GAS2L3, YIF1B, GEN1, TACC3, PCLAF, ZNF730, IFITM1, IFI6, FAM111A, ACBD7, OCEL1, DEPP1, ANKRD55, TRIM34, CNTRL, SYCE2, OAS3, BTG3, CENPM, CCSAP, IFT22, CEP76, CFAP161, CENPW, CCDC85C, CDK1, ZIK1, RANGAP1, BLVRB, ATL2, NCAPH, SRR, CEBPE, MIS18A, IFI44L, DNA2, FZD2, STC2, KIF15, EPHB2, CCNE2, H1-2
Column: mmc3.xlsx-Cluster_2_5_dox-Unnamed_1

Genes (782): CCND1, TAGLN2, LOXL1, GFI1B, PMM2, CLGN, MYO1B, SPN, HSPE1, SUV39H2, DNAAF3, CYFIP2, MMP16, NR1D1, GPATCH4, MYBBP1A, WDR4, PIGW, PRF1, LYL1, RAB7B, MAFK, MANF, NOG, PTPN7, TRAP1, EFHC2, DDX21, LACC1, GNL3, CTRL, SLC25A15, TMEM163, PRPS1, TP53I11, RFC5, FERMT3, THBD, PGAM5, COX20, BRIX1, PLCH1, MICAL2, COPRS, PGAP4, SELP, ARHGEF10, WT1, XPO6, NUP35, ELOVL6, PDE10A, S100A6, SLC7A1, KHK, ZNF485, SLC19A1, DDX39A, MCRIP2, XYLB, KIF21A, GPAT3, PTPN22, MBP, CFAP298, ERVMER34-1, NPM3, ALDH1B1, PA2G4, SH3BP2, MYC, PM20D2, KATNB1, NCR3LG1, B4GALT2, CDK6, NUDC, CHCHD10, KCTD15, ATAD3B, PIK3C2B, PRPS2, SLC39A8, FLNC, OAF, TIMCC, AADAT, IFRD2, BMP6, MPP7, HEATR1, MT-CYB, FEN1, TEX30, ZWILCH, MCM5, KLF10, EVA1B, PSMG1, BIN1, MTARC1, KCNC4, PRMT5, AGMAT, AVEN, MAP1A, SLIRP, EARS2, ADAMTS1, HRAS, BCCIP, PINX1, IFFO2, RFC3, CAMK1, BRI3BP, CDC25A, GP6, ANPEP, E2F2, ZNRF3, MCM2, PPA1, SPATA13, PADI4, STAR, ARHGAP23, NTMT1, MNS1, PTGDR2, TMC8, UMPS, TMC6, FARSA, XBP1, RASGRP2, SLC25A22, HOXA10, WDR74, HTRA3, ZNF165, SFXN3, DDX19A, TERT, TRIP13, ISOC2, ANKRD13B, EMG1, SAP30, YDJC, KCNK5, ATAD3A, MEX3B, DDIAS, KANK1, ISOC1, PPM1F, POLA2, ID1, PUS7, UTP15, LYAR, SLC16A1, FMNL1, CEBPA, FHL2, ZMYND19, PCNA, C1QTNF4, TIE1, ABCC4, FASN, SLITRK4, IGFBP7, CTU2, KLHL23, C4orf46, NT5DC3, TSR1, ZNF367, CLN6, CCNE1, GALNT18, LRRC45, SLC39A3, SLAMF6, TOMM40, SASH3, STK33, SLC20A1, DNAAF5, CSE1L, SYTL1, PDGFC, BCL11A, NOP16, CLUH, QTGAL, RUVBL2, PSEN2, RUNX3, STAT5A, C3AR1, GTF3A, SLITRK5, DHX37, PTK2B, BEND3, SRPRB, KDM1B, TFB2M, EPB41L3, ATP2A3, MTFP1, DHCR24, HSPA4L, DCAF4, MCAT, DUSP10, MT-ND2, TRMT1, ATP5MC1, PDSS1, UNG, GCLM, NOB1, KIT, CCND3, CXCL3, EAF2, MCM6, YRDC, MFSD2A, SPIN4, SORL1, SFXN4, RAD18, BMAL2, CALR, E2F5, ABCB6, DSCC1, ATP8A1, MTHFD1, HSPH1, TFAP2E, KIF21B, CPA3, ACTN1, MT-ND4, EEF2KMT, HELLS, PDXK, PUS1, CCSER1, SRM, ESAM, NDUFAF8, CNRIP1, ATP8B4, SLC3A2, SPINK2, RIOX2, HSPD1, LCP2, GINS4, POLE2, UCK2, FAM43A, TFRC, CARD9, SVIP, ACSL1, POLE3, ADGRG3, SCFD2, RAB27B, DNMT3B, SLC7A2, CD55, PHLDA3, AIF1, TASOR2, DNAJA1, HS6ST1, HIP1, GP1BB, ARHGAP22, MPO, MCM3, TUBG1, RPP25, RFLNB, CBFA2T3, ZNF804A, EMID1, POLR1G, IPO4, STK32B, CCDC102A, TONSL, FNIP2, DOK3, DUT, CAD, CD244, TXNDC5, MSH6, ACOT11, FGFBP3, SLC50A1, IARS1, CTSG, MLKL, RGS16, UGGT2, GLRB, DNAH14, NOC4L, WDR3, GALNT7, TNFAIP2, POLR3G, ZNF114, NCBP2AS2, UNC13D, GSE1, CPT1A, TIMM8A, MCM7, HSP90AA1, POLR3K, ELF4, RPGRIP1L, ADA, DCAF12L1, SLC2A4, ME1, NEFH, TSPOAP1, GRPEL1, MCM4, F2RL3, MYB, SLC27A4, TIMM10, PFAS, HMGN5, LRRC34, GALNT3, NME1, RPF2, MT-ND5, PPIH, DHFR, PLEKHG3, TSLIG3A, ADGRE2, NFE2, SNTB1, HES4, RPP40, CHEK1, PRR7, HBD, NDC1, GNA15, MTHFD1L, CDCA7L, TRMT61A, LPXN, DYNLT5, PTPN13, PRSS57, NT5M, RIDA, GPR85, CD320, TSPAN5, PLEC, CDCA7, GPT2, PES1, ANKRD18B, PALD1, RRP9, TFDP1, RAVER2, MDFI, GRB10, GAR1, TMEM177, MT-ND3, TESMIN, HEMGN, PRIM1, ITM2A, ATP2B4, VARS1, NOL6, CHLSN, RAB3IL1, NUP85, NME2, HOPX, BCL3, MREG, CXCL2, HDDC2, CHRNA5, TRAM2, ENO1, BCL2, GBGT1, CCND2, SMIM10, MMP2, CD34, LRP11, SURF6, AKAP1, RRS1, ODC1, CYB5D1, SNAP25, URB2, CD33, TGFBRAP1, CCDC86, SOX18, BAALC, PDGFRB, ANKRD33B, KCNQ5, ARRB1, ULK3, EEF1E1, STING1, CISD1, BID, LEF1, CLEC11A, IL18R1, GCSAML, TMEM117, DERL3, METTL21A, PODXL, LRFN4, NOP2, SCARB1, ICMT, CRYGD, SCO2, KCNK17, SPNS2, BYSL, PHKA1, AQP3, NIP7, PKM, CNKSR2, STXBP6, SLC5A6, SLC7A5, CYB561, CENPV, AKAP19, PIM1, FOSL1, LRATD2, SLC25A10, POLR1C, WDR43, SRSF7, NIFK, GPR63, ARHGEF6, SNRNP25, NETO2, RBM19, RBM38, IFT57, AGAP2, MT1X, ROBO3, NR2C2AP, TRIB1, RAD51, EXOSC8, ST3GAL4, NOL11, SLC1A4, GFI1, ANKLE1, SACS, STEAP3, RAB39B, DDN, HAUS6, MIPEP, MT-CO2, MCM10, MYOZ3, C2CD2, PPAN, MCM8, NAT10, SORD, ADGRG1, TIPIN, RABEPK, VDR, IL9R, SMIM24, TRERF1, TRIM8, YBX3, GRWD1, SLC43A3, RPUSD1, CCDC15, C1QBP, CXXC5, PPIF, RRP12, AMPD3, PKMYT1, TRIP6, RGS14, HSPA8, TLCD1, SIVA1, SEPTIN11, UPP1, SH2D2A, SH3BGRL3, NEXN, NRARP, MFNG, CD82, LRR1, EEF1AKMT4, CYTL1, WWC1, TEDC2, CHAC2, MYO19, CCNB1IP1, CST7, MT-ND1, NCF4, KCNN4, VAV1, TSEN2, ANGPT1, RBBP8, TMEM64, RSPH1, P2RY2, PYCR1, PDLIM1, PNP, COL2A1, KCNAB2, INPP5D, ZBTB16, RFC4, IMP4, MYCN, GPM6B, CSRP2, CD200R1, XRCC3, UTP20, SLC27A2, PUM3, DUS3L, RAC2, CENPP, HSPA1B, CMSS1, PRR5, BDH1, TOR3A, DUSP6, TUBA1B, SLCO4C1, CYCS, SH2B3, IGFBP2, FAM174B, POP7, ABHD17C, SLBP, METTL1, MRTO4, GMNN, ADGRA2, SLC33A2, P2RY8, BAG2, ACE, THEM6, MFSD1, GPR174, ACTL8, RXRA, TLCD3A, KLRG2, TOMM5, POLD2, PRDX1, DNAJC11, ELL2, HBQ1, FAM216A, TCP1, TPD52L1, KCNH2, RTN4R, LPCAT1, RAD54L, TUBA4A, FAT1, MRM1, FNTB, RCOR2, HES1, FHOD1, GP9, PAICS, FZD8, IQCE, PSMC3, CLU, TPM1, NFKBIA, BBC3, MT-CO3, STXBP5, SLC43A1, PPRC1, ARRB2, OSBPL6, LTC4S, TESC, SLC48A1, SLCO4A1, MT-ND4L, METTL8, KLF13, SKP2, DEPTOR, SLA2, AMER1, HSPA5, CDC45, DTL, CARD19, PSD4, GYPC, HPDL, RRP15, MACC1, GAL, DPH2, GAPT, ASPNAT, MATK, MS4A3, RAB15, POLR1E, MARVELD1, CHORDC1, FABP5, EXOSC5, POLR3H, IKBKE, JPH1, RGS18, EMILIN1, MAGIX, PHB1, TNFRSF14, TTI1, GALNT14, TFAP4, LTV1, CDH26, MSH2, NLRC3, EIF4EBP1, ITPRIPL1, NOC2L, RHOH, NUDT15, PDLIM2, HSPA9, TREML2, SLC17A9, ORC1, TSPAN32, DCTPP1, SLC1A5, TRIM58, TTLL12, EFNB1, SLC29A1, NLN, PPARGC1B, AIMP2, MTSS2, SLC38A5, EXOSC2, BOP1, EIF1AX, CD44, CCT2, SCLY, ZNRF1, KAT2A, RHOF, GALNT6, NOLC1, NBEAL2, SEL1L3, HES6, ZC3HAV1L, TYRO3, RUVBL1, PCSK6, SCARF1, AHSA1, SOCS1, IL1B, NINJ2, CMBL, HYAL3, ADAM15, CCDC138, LFNG, MGST1, SLC25A19, AIRIM, PLA2G3, MARS2, METRN, PNO1, LAGE3, CTHRC1, SDF2L1, EBNA1BP2, NOCT, SHMT1, TIMM21, CABLES1, EXO1, HAGHL, ATP6V0E2, PF4, RSL1D1, DNM3, FJX1, FARSB, RNF144A, MLC1, PLEK, PSMD11, ITGA4, CD2, RAC3, CILP2, EXOSC9, RAB11FIP5, CDC6, PDCD11, HSPA1A, GEMIN5, NTHL1, MT-ATP6, SLC39A14
Column: mmc3.xlsx-Cluster_3_5_dox-Unnamed_1

Genes (1457): MARCKS, WBP1, ADAMTS9, CCDC146, ACHE, SGCE, CAV2, SLC25A53, CES4A, BCL6B, PELI2, TSPAN18, PPIC, WLS, DSP, UACA, KLHDC8B, FBXL2, GPRC5C, SELENBP1, GPRIN3, FSD1, AGPAT3, PCDHA4, SOCS3, GPR153, SMARCD3, TMEM54, LPL, GIMAP7, CDK20, MMP17, APOBEC3G, RASL10B, EPHX2, MSRB3, AMOTL1, GRK5, ERC2, DGKA, MMRN1, ADRA2A, CHST7, SALL2, MLLT3, PLOD2, HIF3A, APBA2, LRRC75B, ENO2, PAQR6, MMP14, HOXA6, HMCN1, PTPRM, PCDHGB7, RALA, SERPINB1, ULBP1, TSPO, GFOD1, CKB, RTN2, FLACC1, RIPOR2, DPYSL4, SAMD4A, HIP1R, ATP8B1, DMPK, CYRIA, ERRFI1, ITM2B, SLC35D2, SLC6A8, ABAT, HCN2, FCHO1, ACKR2, SPTBN1, MECOM, SLC7A10, TMEM88, LIPE, LIFR, B9D1, EIF4E3, SPACA6, CLIP3, TMCC2, DNALI1, PDGFD, MFAP3L, NIPSNAP3B, GNG11, MDGA2, SORT1, GPRC5B, BCL2L11, MTSS1, SH3PXD2A, MFSD6, RALB, CTBS, DYRK3, EPB41L4A, MIXL1, PLEKHH3, HPSE, PARP8, PRTFDC1, FUT8, NPTXR, FIGNL2, TMEM65, PCDH10, CAVIN1, KCNN1, ABCB4, FOXJ1, STARD10, CPAMD8, ATF3, VANGL2, RCN3, DSEL, CCDC102B, BLVRA, ST3GAL5, KLHL13, C1R, SLFN5, BAMBI, KIFC3, TACSTD2, CDRT4, EML2, IFI27L2, SLC22A17, GCNT2, COL18A1, EPHA4, NPR1, CDH10, DMTN, HHEX, CRIP2, LPIN2, HOXB5, SEMA6B, PDE4A, MVP, CDC42EP1, ADA2, DNAJB5, ASAP2, LPP, MTMR11, RAB6B, RAB38, AIG1, MAST4, MYH10, CAPS, PARD3B, SEPTIN10, BST2, NOTCH3, EFNA1, ZDHHC14, ICAM2, POPDC2, CTSF, VCAN, INO80C, SNORC, CD53, KLF2, RRAS, NSUN7, PCDHA2, PCDHGB6, ERBB2, PAK4, DIPK1B, GALNT8, CLCN3, GMPR, ALPK3, DYNLT3, RIPOR3, SPATS2L, SRGAP1, PCSK5, CCDC149, ENPEP, RND2, LHFPL6, ERG, FZD3, SYP, PLEKHG2, TMEM106A, HOXB7, DOCK10, GPC2, IRAG1, LTBP1, CBLB, APBB1, LINGO1, TRIB2, KREMEN2, RCAN2, CLEC14A, YES1, DNAJC6, F2R, SERINC2, FAM110A, ARHGAP26, SGCB, TEAD4, GABPB1, BCAR3, RIPOR1, BEND7, HOXB8, ICA1, CXCL16, FBXL20, PXDC1, CAMSAP3, FABP3, AEBP1, CASP6, TNS1, NFATC1, TP53INP1, TSGA10, CACNA2D1, TLCD2, SBK1, ST6GALNAC5, SAMD5, SNX21, KLHL3, SAMSN1, NCKAP1, PDGFB, WASF3, INAVA, EPCAM, SASH1, GSTM3, FAM114A1, CALCRL, VIM, SLC22A4, ALPK1, LRCH2, CFH, ASIC1, SEMA3F, PLXNA1, HID1, RGMB, GRN, NAALAD2, CD93, APOBEC3F, GAA, TDRD10, ZNF581, CD83, SERPINE2, RABEP2, SPINT2, SPRED3, MAST3, FAR2, MPL, AZU1, SORBS1, PCGF2, TUFT1, TAL2, CAP2, EMP2, INKA1, SULT1A1, KIAA1671, CAPN2, PLAAT3, CCNJL, CMYA5, ZEB2, PDLIM4, KLK13, STAP2, PAM, GRTP1, RESF1, RUNX1, GBP4, TRPV4, CAMSAP2, CD4, OLFML2A, CHST3, FLRT2, FSCN1, FRMD6, KLC4, SCN9A, PRKCB, CAMK2D, TNFRSF11A, SCARB2, TSPAN7, RNF215, FAM227B, SVOPL, PIK3CG, ATP11C, PRICKLE1, KLF6, ITGAX, BTG1, SEZ6L2, KLHL24, ANO6, KCNJ11, FAT4, ACVRL1, RAB33A, PIPOX, HSD17B14, IL2RG, TUBB2B, WNK3, SEPTIN5, MST1, KLF12, EDIL3, SPATA18, SQOR, DYSF, XYLT1, MEGF6, MAP3K15, TFPI2, MPP2, TUB, CORO2B, GATA2, ANXA6, NID1, CKAP4, SCG5, PPP1R1A, GAD1, TMEM98, LIN7A, BAIAP2L1, CA11, VPS9D1, OPTN, THSD1, ELFN1, KLF4, MAPK10, LGALS3, MAP4K2, COL9A3, PDE1B, KDM7A, RASIP1, PCDHB14, HECW2, SCAMP5, PLS1, PPFIA3, LAMB2, MOB1B, LY96, CRIM1, RUNX2, NBL1, KIAA1217, RIC3, PLEKHG5, TFPI, ZNF503, ENDOD1, HLF, SELENOP, HOXA5, ITGA5, BIK, TNFRSF21, ALS2, ZFPM2, RIMS3, SYNGAP1, QPCT, MRAP2, MATCAP2, HOXB4, PYROXD2, SYDE1, TTC39B, CD79B, FOS, LIMCH1, CRACR2A, NES, CA8, TMCC3, SLCO5A1, PTPRB, DPY19L1, SAT2, CPXM1, SIPA1L2, CCDC159, PDCD4, PPP2R5B, THBS1, RAMP2, CRYL1, EXOC3L1, EPAS1, EXOC3L2, RAB3B, GSTA4, TRIM2, SYT14, ARC, MMP11, CSRNP3, SYTL4, PCDHB9, DAPK2, CRLF2, LMO2, CDC42EP4, EFNB2, BCL2L1, ZNF862, EGFL7, CCM2L, BCAR1, TMOD1, ACSF2, LDB2, FUT1, DIP2C, SLC2A10, DRAM1, MYO6, FBN2, LRRN1, PRRT2, NPTX2, CYP7B1, BCAS3, FCHSD1, ZNF423, GABARAP, MCOLN3, DCLK2, HS3ST3B1, CNIH2, TCP11L2, TCF4, FREM1, OSBP2, C14orf132, MARCKSL1, PELI3, TES, AMPD2, HOMER3, SPARC, USHBP1, ATP6V1G2, CORO2A, PLSCR4, ANXA2, HIPK2, ZFP36, PPBP, GNAL, BRSK1, P3H3, AGAP1, NHSL2, JPH4, TM4SF1, PROCR, DAG1, SLC2A1, CEMIP2, ARHGAP31, SGK1, MDFIC, GPX8, SLC44A2, KIAA0040, ZNF580, TSPAN31, CFAP144, HSPA2, NEK3, GPX3, PHLDB1, FLT4, ETV5, AGO4, NMNAT3, PRKCH, DOK4, PLPPR2, BTBD8, GNE, BCHE, RUNX1T1, PIK3IP1, HOXA9, EFS, GJA1, SPRY1, SV2A, NFKB2, ASB1, DDX20, BCAM, GSTZ1, SOX4, SLC35F1, ARG2, OLFM2, SMO, PURG, GAL3ST4, AMIGO1, TM4SF18, FAM171B, FAM241A, MRAS, AVIL, HHIPL1, DDAH1, SMOX, TAGLN, GREB1, CPQ, DOCK6, LAT, MYCT1, GPR160, SH3PXD2B, C12orf57, TJP1, MGAT3, SLC5A3, TIPE1, TSHZ3, PMP22, DBN1, GJA5, PLPP2, RASGRP3, ARAP3, S1PR2, OCIAD2, SERPINB8, ZBTB8A, MICAL3, AFDN, CYYR1, TRPM4, SIX5, MAP3K6, MBNL2, HSPB1, STPG1, PAPSS2, SRPX, AHR, ING4, SEMA6C, FRMD4B, MYO15B, MXD4, PRKACB, SLC22A23, HSPG2, CASS4, NOVA1, CDKN1A, WARS1, SDC4, PDE3A, PEA15, SYT17, BBS4, ETNK2, NXF3, ANK3, PFN2, ECHDC2, FAM107B, CA13, PCDHA10, PRELID2, CASZ1, ZSWIM4, TMEM63A, MXRA8, C17orf113, PLVAP, GAB2, PTPRF, FOXO1, MAPK11, DTX3, GATA3, CADM2, PROSER2, APLP1, CELSR1, FYN, NFE2L3, ETFBKMT, CYTH2, CTDSPL, CTF1, APOE, EDA2R, CAVIN2, CHN1, UBE2H, PROX1, MTURN, EFCAB13, NRBP2, HOOK1, C3orf18, COLEC12, THRSP, GPR137C, SEC16B, SARM1, ETS1, CADM1, HOXA7, ERN1, DLK1, B3GLCT, ZBTB20, GIMAP4, APP, SERTAD1, MEX3A, MXI1, LEFTY2, PDE4D, TRIM16, KCP, ATP8A2, GIMAP1, SERPINI1, AJM1, DNAJC28, HOXB9, SLC25A30, CALN1, SLC35F2, PPP1R14A, NQO1, PTPRU, DNAAF4, TTC7B, TGFBR3, DNASE2, NCDN, MAPK8IP1, TNFSF12, RBFOX2, GDI1, COCH, TMEM273, ZEB1, FRMD4A, STON1, TRIM38, RHPN2, FKBP10, TMEM86A, CLDN5, JAG1, TMEM74B, UCHL1, DENND2B, PLCG1, CSRNP1, FAM171A2, LRRC4, NFIC, NEO1, LRP4, PLAT, COL27A1, H6PD, GSAP, KIRREL1, CREB3L1, SYNJ2, EGR2, INSYN1, ALCAM, THNSL2, AGRN, PPP1R13B, MAML3, FBXO44, DUSP5, GAB1, PTPRG, SLC12A4, HSBP1L1, MDGA1, PRTG, ADORA2A, FZD4, ATOSA, SPINT1, DSG2, IQGAP2, AKAP5, UST, FAM13A, MAP3K3, RASGEF1B, IGDCC3, CLEC1A, CEP170B, COL6A1, LYRM9, SERPINB6, CTTN, HMGCL, FGFR2, CD40, EFCC1, JAM3, FARP1, H2BC21, N4BP2L1, CASTOR1, TEF, ABCA2, GARRE1, SERPINH1, AASS, CDH24, ST8SIA6, DZIP1L, TTLL3, SH3GL3, SEMA3C, GNB3, SPSB1, GNAI1, PLD1, VAV3, CHPF, SSC5D, ACCS, NEDD9, P4HA2, KLHDC1, ARHGEF12, MAP1LC3A, PXDN, CAPN3, SLC24A3, IL17D, SH3TC2, ELOVL7, F2RL1, GRIK5, LURAP1, TMEM255B, TRIP10, PARVA, FMO4, PRCP, DDR1, CC2D2A, C19orf18, HRC, PROS1, NECTIN3, LMTK3, PLD2, AFF2, CD70, TYMP, HBP1, CNST, GASK1B, SEC14L5, CPM, CLIP4, UBASH3B, CNN3, SERINC1, BAZ2B, NR4A1, TMEM108, JAKMIP2, SPART, SLC35G2, RAPGEF5, EEF1A2, YPEL5, SYCP2, CDKN1C, C1S, LSAMP, TNRC6C, SLC29A4, HTR1F, ZNF521, CORO1B, TIMP3, MAF, LOXL3, NHERF2, TMEM63B, NLGN2, ABHD4, TSPAN6, CRHBP, LBH, ZNF532, KIAA0513, SLC30A4, H1-0, BMPR1A, PPP5C, CD24, CDKL5, NYAP1, PLA2G4C, S100A16, SH3BGRL2, TMEM150C, CCNG2, TUBB6, PATJ, TRIOBP, OTUD7B, HSD3B7, METRNL, PHLDB3, TEX29, TTC28, TLCD5, LRP1, ADGRL2, TEAD2, C11orf52, CARMIL1, TNIK, ANXA1, DUSP4, LIPG, PYGO1, PLXND1, PIK3R6, TXNIP, PCDHB10, ZNF792, ZFHX3, RAB30, NPR2, EPB41L1, TSPAN2, MAP4K5, HSPB8, RNASE1, FXYD6, DNAH1, FGFR1, DOCK11, NDRG4, WFDC1, ZNF501, CAPN5, AKT3, LMBR1L, STX11, IFITM3, MARCHF3, TEP1, GPC1, MAPT, BTD, PHLDA1, SAT1, CFAP210, CETP, MROH6, NPR3, GDF15, TMEM240, COL4A5, LOXL2, RGS20, CDA, FMO5, ECSCR, DLC1, GIMAP8, GCH1, PBX1, FRY, GSDMD, EHD2, PRUNE2, SNPH, SLC45A3, TDRP, PDE9A, SNX32, FUCA1, PEAR1, EBI3, LITAF, TMEM45A, APOBEC3D, STMN3, ANXA3, RGL1, COL9A2, TET1, ADCY6, DYNC2H1, TDG, PRSS27, LARGE1, SCT, ZNF462, ADAMTS7, SLFN14, MYLK, KCNH7, GIMAP5, VLDLR, PRKG1, PBXIP1, TCF7, TMC7, MPPED2, SCN4A, ATP9A, TSHZ2, DMWD, BEX1, IRAK3, GNG7, LAMA5, HOXB3, AK4, TCF15, SPTAN1, CACFD1, ARRDC4, GPR161, KCNMB4, GPR157, AFAP1, CPEB4, PSD, SFRP1, FERMT2, PCDHB16, GPR4, KDELR3, ADGRB1, MPP1, MIIP, TMEM132A, S1PR1, SAMD14, SLC35F3, AFAP1L1, DIXDC1, ARHGAP21, PITPNM1, CLDN7, RNF122, TVP23A, MARCHF2, JUN, BTBD19, GIMAP2, NFKBIZ, MCAM, PLIN4, CYP1A1, ADGRL4, AHNAK, TGFBR2, SNCA, IPO11, AS3MT, TNNT1, PECAM1, DACT1, MFAP2, CASK, ASAP3, H2AC6, RCAN3, MN1, DAB2IP, KREMEN1, PLK2, TMEM154, SLC2A3, RGS3, NPAS1, ENTPD1, PRKAR2B, ARSA, RAPGEF3, SOX7, ADORA2B, SMARCA1, STAT2, SLAMF1, GRINA, KHDRBS3, FAM222A, BACE2, PTGFRN, P2RY1, KCNT2, SEMA6A, RND1, ZNF703, HOXB2, MFGE8, LPIN3, PANX2, FAXDC2, PTK2, THY1, C1orf54, SHC1, ANKRD6, KLC2, DOCK9, IGSF3, SEMA3A, ADAMTS13, SIDT2, GFRA3, SHC2, GABBR1, HEPH, PCBP4, IL12RB2, BTN2A2, SCN3B, MRC2, GLI3, DAB2, RBPMS2, DBNDD1, CAVIN4, TNFSF9, IRF9, NFIB, AIFM2, REP15, CDCP2, TPD52, CDYL2, PTPN14, MMP15, STOM, AIF1L, SCX, RILPL1, EFEMP2, IGF2R, TUSC3, MBOAT7, B3GNT9, SLC9A9, UTRN, TESPA1, P3H2, CHRM3, RELB, MAFB, LRP12, C1QTNF6, TP53INP2, ETV4, TGIF1, MT-ND6, PDGFA, REPS2, DAPK1, GDPD5, PPP1R15A, IL3RA, NPDC1, DCHS1, ASB9, FMNL3, CREB5, KDR, CTTNBP2NL, ADAM19, AMN, SELENOM, TRIB3, PLEKHG1, C19orf33, CYSTM1, EGR1, IKZF2, TUBG2, SOX5, VASH2, SRC, FZD7, PALLD, PLCB4, PNRC1, LOC728743, PLPP3, SHE, RHOC, VGF, RGS6, KANK2, CEACAM1, C1QTNF12, NUDT11, PCDH12, CRPPA, TUBB2A, TPST2, KIF3C, COL6A2, FSIP2, CIB2, PODXL2, NECTIN2, NOVA2, CTXN1, AXIN2, F2RL2, TCEAL9, C1orf56, VN1R1, SNTB2, PPFIBP1, ABLIM1, MAPK13, TESK2, CPLX1, PCDHGA12, GNG12, ELK3, ITGB5, ALDH2, FAM131B, KCNK6, CALCOCO1, ABTB1, RBMS3, PPM1H, PALM2AKAP2, MTHFR, GALNT17, F11R, MAPK7, FAM171A1, SOX13, KALRN, PLEKHB1, PPP1R9A, SHROOM2, HOMER2, ELOVL4, CELSR2, PREX2, FSTL1, CD248, DDIT3, SESTD1, PAOX, RBPMS, FLI1, MTARC2, TGFB1I1, ABCA5, KLK1, SERPINB9, CDK17, RAI14, CD200, MXD1, OTUB2, IGFBP4, LRIG3, PTPRS, GTPBP2, GADD45A, BMERB1, PAPLN, CRABP1, TCEA3, FOSL2, TMEM8B, SOCS2, MYO10, TRAM1L1, BNIP3L, FNBP1L, SPHK1, NDRG1, NHLRC4, PRKN, PCDHB3, PRKAR1B, IL4R, ANGPTL2, CACNA1H, TMIGD2, ACTA2, TUBA1A, CSF2RB, PLEKHA4, MEIS2, PINK1, CYB5D2, GDPD1, TSC22D3, DLG3, CREBRF, MARCHF9, CTSB, ARHGAP42, GOLM1, GPR137B, SGPL1, PLS3, GAREM2, SHFL, LY6H, SULT1C4, SH3D19, SULF1, EPPK1, GAL3ST3, PALM, TNS2, TMEFF1, LDLRAD3, PRSS23, GPR143, ZG16B, VAT1, GGACT, PDE4B, SLC40A1, CARF, PPARD, P3H4, CAST, RCBTB2, DPPA4, SLC6A16, IRAK2, PLPPR3, RIPK3, ST6GAL1, RASSF8, LGALSL, ANTXR2, UBA7, PLXNB1, PI4K2A, LRRC4B, PRXL2B, ENAH, FN3K, SHANK3, CD226, ARMCX2, TENT5C, ATN1, FGD5, PRKCZ, ECM1, PRKCE, PBLD, FGD6, SRSF12, TNXB, CALD1, OSBPL10, S100A10, CDK19, YPEL2, VWA5A, CCDC3, BEND5, MAPRE3, S100P, SEC14L2, CDC42BPB, KCNQ4, EGF, FCGRT, FLT1, TAMALIN, EMCN, BOK, SHROOM1, CDR2L, SH3RF1, SMAGP, GOLGA8B, GDF3, PCYT1B, CRACD, GRIN2D, SOX8, LAPTM4B, TLNRD1, CBX2, KCTD7, SLC44A1, SH3BP5, BAHCC1, LIMK2, AMIGO2, RBMS1, TRIM47, PDZD2, PLIN5, GPER1, SVIL, NATD1, NCOA3, HSPB2, ABCA9, CACHD1, TEK, VWCE, MYL9, CLCN4, MDK, LRG1, MITF, TSLP, CHRNB1, CADM4, FBXL7, EPHX4, SHROOM4, TSPAN9, COL5A1, HDAC7, PTGER3, KAZN, EXT1, HEXIM1, SCART1, STX1A, HMGA2, ARID5B, DNAAF9, ICAM1, ECE1, MEIS3, DENND2C, MAGED2, SLC18A2, ANKRA2, HOXB6, ADHFE1, KIF26B, IGLON5, VAMP5, PDLIM7, MAP1B, LXN, DBNDD2, MSI2, ATOSB, SPRY3, ZNF185, INPP5A, BASP1, PLPP1, NID2, PEX11G, MAGI1, PTX3, EPHA1, ZNF821, ITGA9, ENC1, JCAD, EFR3B, GGT7, VWA1, CTSO, MATN2, JUP, EPN2, ITPRID2, MLLT11, DUSP16, PARP15, CHRNA7, CD109, GBP2, HECA, DOK6, ICAM5, CPNE2, PLCD1, MAML2, SLC9B2, CLIC6, ITGA6, FAM124B, HHLA2, IQSEC2, AKAP12, ARPIN, RRAGD, RHOJ
Column: mmc3.xlsx-Cluster_4_5_dox-Unnamed_1

Paper: PMC13714367 (part 1 of 3)
